Paper: PMC3580515
Source: Rummagene, which extracts columns of genes from supplementary tables. Genes are given as human symbols even where the study used another organism, and not in the table's order.

Column: ar4041.pdf-7-Unnamed_0
Genes (10): IL6, IL4, IL2, TNF, IL5, CCL2, IL17A, IL10, IL13, IL7
